Paper: PMC7693208
Gene lists read by software from the paper's tables and supplementary files (Rummagene). Names were converted to human gene symbols, whatever the organism studied; row order is not kept.

Column: PATH-252-304-s003.docx-0-Gene_symbol
Caption: Table S1. The sequences of qPCR primers and 3′‐UTR cloning primers used in the study  Click here for additional data file
Genes (21): ABCB1, ABCG2, ACTB, ALDH1A1, BMI1, CD44, CTNNB1, EZH2, FOXM1, GFAP, HOXA10, HOXA9, ID3, MAP2, MCL1, MGMT, MMP16, PHF6, PLD1, PLD2, PROM1
